Paper: PMC4777525
Gene lists read by software from the paper's tables and supplementary files (Rummagene). Names were converted to human gene symbols, whatever the organism studied; row order is not kept.

Column: pbio.1002364.s001.xlsx-Fig2-HMGCR
Caption: GSE63290. All other numeric data underlying the figures are available in the supplementary file **S1 Data**  Numerical values underlying summary data displayed in the figures.(XLSX)  Click here for additional data file
Genes (5): HMGCR, HMGCS1, MVD, SQLE, SREBF2

Column: pbio.1002364.s014.docx-0-Gene_Symbol
Caption: DHCR7 (Entrez Gene: 13360) suggested a possible SREBP-independent mechanism for miR-342-5p (Fig 12A and **S1 Table**)  MiR-342-5p is predicted to target the 3’UTR of SREBF2 and multiple cholesterol pathway transcripts.The database TargetScan was queried using mouse Entrez gene IDs for cholesterol biosynthesis pathway members. Target predictions for mouse miRNAs were then tabulated.(DOCX)  Click here for additional data file
Genes (21): CYP51A1, DHCR24, DHCR7, EBP, FDFT1, FDPS, HMGCR, HMGCS1, HSD17B7, IDI1, LSS, MSMO1, MVD, MVK, NSDHL, PMVK, SC5D, SQLE, SREBF1, SREBF2, TM7SF2
